Paper: PMC2698955
Source: Rummagene, which extracts columns of genes from supplementary tables. Genes are given as human symbols even where the study used another organism, and not in the table's order.

Column: v1.xml-Table_2-Symbol
Genes (15): ABCC2, ABCC3, ABCC4, GAPDH, HNF1A, HNF4A, NFE2L2, NR1H3, NR1H4, NR1I2, NR1I3, NR3C1, PPARA, PPARG, RXRA
